Paper: PMC6737562
Source: Rummagene, which extracts columns of genes from supplementary tables. Genes are given as human symbols even where the study used another organism, and not in the table's order.

Column: dmz024.nxml--Unnamed_0
Genes (16): CD34, CD68, IL10, ITGA2B, LPAR2, LPAR3, LPAR4, LPAR5, MMP9, PCNA, PECAM1, PTGS2, ROBO1, S100A13, TF, VEGFA
